Paper: PMC11091131
Gene lists read by software from the paper's tables and supplementary files (Rummagene). Names were converted to human gene symbols, whatever the organism studied; row order is not kept.

Column: 41467_2024_48240_MOESM1_ESM.xlsx-Fig_S3a-CCNE2
Genes (35): AURKA, AURKB, CCNA2, CCNB1, CCNB2, CCND1, CCND3, CCNE1, CDC20, CDC25A, CDC25B, CDC25C, CDCA8, CDK2, CDK4, CDK6, CDKN1A, CDKN1B, CDKN2A, CDKN2B, CDKN2C, CDKN3, E2F1, EGFR, IFT74, MKI67, MYC, PCNA, PLK1, RB1, RBL1, RBL2, TP53, TPX2, YAP1
